Paper: PMC11568298
Source: Rummagene, which extracts columns of genes from supplementary tables. Genes are given as human symbols even where the study used another organism, and not in the table's order.

Column: 41540_2024_468_MOESM2_ESM.xlsx-primary_antibodies-Gene_name
Genes (12): BRAF, CDH5, CHEK1, GAPDH, HSPB1, PDPK1, PRKCD, PTK2, PXN, RAF1, RPS6KB1, SRC

Column: 41540_2024_468_MOESM3_ESM.xlsx-Thr_subnetwork-ProteinA
Genes (1271): AARS1, AATF, ABCD3, ABCE1, ABCF3, ABI1, ABL1, ACACA, ACAT1, ACOX1, ACP1, ACSF3, ACSL4, ACSS2, ACTA1, ACTA2, ACTB, ACTC1, ACTL6A, ACTN2, ACTN4, ACTR2, ADAM9, ADAMTSL4, ADH5, ADHFE1, ADK, ADSS2, AFDN, AGO2, AHCY, AHCYL1, AHSA1, AK2, AK3, AK6, AKAP9, AKT1, AKT2, AKTIP, ALB, ALDH7A1, ALDOA, ANAPC11, ANKFY1, AP1B1, AP1G1, AP2A2, AP2B1, APBB1, APC, APEX1, APOE, APP, APPBP2, APRT, AR, ARF1, ARF6, ARFGEF1, ARHGAP15, ARHGAP32, ARHGEF1, ARHGEF7, ARPC1A, ARPC2, ARPC3, ARRB1, ARRB2, ASF1A, ASL, ASS1, ATF2, ATG5, ATM, ATN1, ATP5F1B, ATP5PB, ATP6V0B, ATP6V0D1, ATP6V1B1, ATP6V1B2, ATP6V1C1, ATP6V1D, ATP6V1E1, ATPAF2, ATRIP, ATRX, ATXN1, AURKA, AXIN1, BAG1, BAG3, BAG6, BANF1, BARD1, BCAR1, BCKDK, BCL2, BCL2L11, BCR, BID, BIN3, BLNK, BLOC1S1, BMI1, BMPR2, BOP1, BRAF, BRCA1, BRIX1, BTAF1, BTF3L4, BTG1, BTK, BTRC, BYSL, C1GALT1, C1QBP, CACNA1A, CALM3, CALR, CAMK2A, CAMK2D, CAMKK1, CAND1, CANX, CAPN15, CAPZB, CARM1, CARS1, CASP1, CASP3, CASP6, CASP7, CASP8, CAST, CAT, CAV1, CAV3, CBL, CBLB, CBS, CBX1, CCN2, CCNA1, CCNA2, CCNB1, CCNC, CCND2, CCNE1, CCNH, CCNK, CCR5, CCT2, CCT3, CCT5, CCT6A, CD19, CD2BP2, CD3E, CD44, CD81, CDC16, CDC23, CDC25A, CDC37, CDC42, CDC45, CDC5L, CDC6, CDH5, CDK1, CDK12, CDK2, CDK3, CDK4, CDK5, CDK6, CDK7, CDK8, CDK9, CDKN1A, CDKN2A, CEBPB, CFL1, CHAF1A, CHCHD4, CHD3, CHD4, CHEK1, CHEK2, CHMP4B, CHORDC1, CHUK, CIAO1, CIB1, CIITA, CKB, CKS1B, CKS2, CLASP2, CLK2, CLN3, CLTB, CLTC, CNBP, CNOT10, CNOT8, COG6, COPA, COPB1, COPB2, COPG2, COPS3, COPS4, COPS6, CORO1C, CPLX1, CPSF3, CREB1, CREB3, CREBBP, CREM, CRK, CRNKL1, CRYAB, CSK, CSNK1E, CSNK1G2, CSNK2A1, CSNK2A2, CSNK2B, CTDP1, CTH, CTNNA1, CTNNB1, CTNND2, CTPS1, CTSB, CUL1, CUL2, CUL4B, CUL5, CYTH1, DAB1, DBN1, DCAF13, DCN, DCP2, DCPS, DCTN2, DDA1, DDB1, DDX10, DDX17, DDX18, DDX24, DDX39B, DDX3Y, DDX5, DDX56, DEAF1, DHPS, DHX15, DIMT1, DKC1, DLG1, DLG4, DLST, DNAJA3, DNAJB11, DNM1, DNM2, DNMT3B, DOHH, DPPA2, DPY30, DR1, DRG1, DSTN, DTNB, DTX2, DTX3, E2F1, EBNA1BP2, ECH1, ECPAS, ECT2, EEF1A1, EEF1D, EEF1G, EEF2, EFNB2, EGFR, EGR1, EIF1AX, EIF2AK2, EIF2B1, EIF2B2, EIF2S1, EIF3A, EIF3B, EIF3CL, EIF3F, EIF3G, EIF3I, EIF3L, EIF4A1, EIF4A2, EIF4E, EIF4G1, EIF5, EIF5A, EIF6, ELANE, ELF1, ELF3, ELK1, ELN, ELOC, ENO1, ENO3, EP300, EPB41L1, EPHA2, EPS15, ERBB3, ERCC2, ERCC4, ERO1B, ESR1, ESR2, ETS1, ETV1, ETV6, EXOC2, EXOC3, EXOC6, EXOSC3, EXOSC4, EXOSC5, EXOSC6, EYA2, EZH2, EZR, F2R, F8, FAF1, FAF2, FANCM, FBL, FBLN2, FBXL20, FBXO6, FBXW5, FBXW7, FBXW8, FECH, FEM1B, FER, FERRY3, FEZ1, FGF2, FIBP, FKBP1A, FLNA, FN1, FOS, FOXA2, FUBP1, FUS, FYCO1, FYN, G3BP1, GAB3, GABARAP, GABARAPL2, GAPDH, GART, GATA1, GATA2, GCH1, GCN1, GDI2, GEMIN4, GFPT2, GH1, GINS3, GIPC1, GIT1, GLRX3, GLUL, GNAI2, GNAS, GNL2, GNL3, GPD1, GRAP, GRB2, GRIK2, GRIN1, GRIN2D, GRK5, GRM1, GRM5, GRN, GRWD1, GSK3A, GSK3B, GSKIP, GSN, GTF2B, GTF2F2, GTF3C1, GTPBP4, GYS1, H1-3, H2AC12, H2AC7, H2AX, H2BC13, H2BC21, H3-4, H3C1, H4C13, HAT1, HCFC1, HDAC1, HDAC2, HDAC3, HDAC4, HDAC5, HDAC6, HDGF, HDLBP, HGS, HIP1, HMGA2, HMGB2, HMOX2, HNF1A, HNF4A, HNRNPA1, HNRNPU, HNRNPUL1, HNRNPUL2, HOMER2, HOXA9, HRAS, HSP90AA1, HSP90AB1, HSP90B1, HSPA1A, HSPA1L, HSPA4, HSPA4L, HSPA5, HSPA8, HSPB1, HSPD1, HSPH1, HTT, HYOU1, ID3, IDE, IDH3A, IFI16, IFNAR1, IGF1R, IGF2, IGFBP3, IKBKB, IKBKG, IKZF1, IL2RB, IL7R, ILK, IMMT, IMP3, IMP4, IMPDH1, ING1, INSIG2, INSR, IPO5, IQGAP1, IRAK2, IRAK3, IRF7, IRS1, ISCA1, ISCU, IST1, ITGA4, ITGA6, ITGB1, ITGB3, ITGB4, ITGB7, ITK, JAK1, JUN, JUND, KARS1, KAT2A, KAT2B, KAT5, KATNA1, KDM1A, KDR, KHDRBS1, KIF3B, KIT, KPNA1, KPNA2, KPNA6, KPNB1, KRAS, KRR1, KRT10, KRT15, KRT17, KRT18, KRT85, KRTAP4-7, KXD1, KYNU, L3MBTL2, LAGE3, LATS2, LCK, LGALS3BP, LGALS9, LIG4, LIMS1, LIN7C, LIPA, LIPT1, LMAN1, LONP1, LONRF3, LRIF1, LSM1, LSM2, LSM3, LSM4, LYL1, LYN, MAD2L1, MAD2L2, MAGOH, MAK16, MAP1B, MAP1LC3A, MAP2K1, MAP2K2, MAP2K6, MAP3K14, MAP3K2, MAP3K5, MAP3K7, MAPK1, MAPK11, MAPK12, MAPK13, MAPK14, MAPK3, MAPK8, MAPK9, MAPKAPK2, MAPRE1, MARK4, MAT1A, MAX, MBP, MCCC1, MCFD2, MCM3, MCM4, MCM5, MCM7, MDC1, MDFI, MDH2, MDM2, ME1, MED18, MED28, METAP2, METTL1, MGMT, MKNK1, MLH1, MME, MMP1, MMP14, MMP3, MMP7, MMS19, MNAT1, MNDA, MOB4, MPI, MPST, MRPL12, MRPL13, MRPL15, MRPL2, MRPL3, MRPL58, MRPS12, MRPS2, MRPS27, MSH2, MSH3, MSN, MTHFD1, MTNR1B, MUS81, MYBBP1A, MYC, MYCN, MYH10, MYH9, MYO1E, MYO5A, MYOD1, NAA20, NAGS, NAP1L1, NAPA, NAT10, NBN, NCAM1, NCBP1, NCBP2, NCKIPSD, NCOA1, NCOA3, NCOR2, NDRG1, NDRG3, NDUFS1, NDUFS7, NDUFS8, NDUFV1, NDUFV2, NEDD4, NEDD4L, NEDD8, NETO1, NFKB1, NFKB2, NFKBIE, NHERF2, NIPSNAP2, NIT1, NKX2-1, NLK, NMD3, NME2, NMI, NOC4L, NOD2, NOL10, NOL6, NOLC1, NOP56, NOS2, NOTCH1, NOTCH2, NPM1, NR3C1, NR4A1, NR5A2, NRIP1, NSD3, NSFL1C, NSUN2, NTRK1, NTRK3, NTSR1, NUB1, NUDT6, NUMB, NUP88, NUP93, NXF2, OAT, OGFOD1, OLA1, OPA1, OPCML, ORC5, OSGEP, OXCT1, P4HB, PA2G4, PABPC1, PAK1, PAK2, PAK3, PAN2, PARP1, PARP2, PAX3, PAX6, PAXIP1, PBK, PC, PCBD1, PCBP2, PCDHA6, PCGF3, PCID2, PCK1, PCNA, PCSK9, PDCD11, PDCD6, PDCD6IP, PDGFRA, PDHA1, PDHB, PDIA4, PDK1, PDK2, PDPK1, PEBP1, PECAM1, PEPD, PEX14, PEX5, PFDN5, PGD, PHB1, PHGDH, PHLDA3, PHYHIP, PIK3AP1, PIK3R1, PIK3R2, PIKFYVE, PIN1, PIN4, PINX1, PLAUR, PLCG1, PLG, PLK1, PLK3, PLS3, PLSCR1, PML, PNP, POLA1, POLD1, POLE, POLE2, POLR1A, POLR1B, POLR1C, POLR1H, POLR2A, POLR2C, POLR2D, POLR2E, POLR2F, POLR2H, POLR2I, POLR3A, POLR3B, POLR3H, POMP, POP1, POT1, POU2F1, PPA1, PPARA, PPARD, PPIF, PPM1A, PPM1G, PPP1CA, PPP1CC, PPP1R12A, PPP1R7, PPP2CA, PPP2CB, PPP2R1A, PPP2R1B, PPP2R5C, PPP2R5D, PPP4C, PPP5C, PRDX6, PRKACA, PRKAG2, PRKAR2A, PRKCA, PRKCB, PRKCD, PRKCSH, PRKCZ, PRKD2, PRKG1, PRMT1, PRMT5, PRP4K, PRPF19, PRPF3, PRPF31, PRPF40B, PSAT1, PSEN1, PSMA1, PSMA2, PSMA6, PSMA7, PSMB2, PSMB4, PSMC1, PSMC2, PSMC3, PSMC4, PSMC5, PSMC6, PSMD10, PSMD11, PSMD13, PSMD14, PSMD3, PSMD4, PSMD7, PSMD8, PSMD9, PSMF1, PTGES3, PTK2, PTK2B, PTMA, PTPA, PTPN11, PTPN6, PTPRG, PTPRS, PXN, PYGL, PYGM, PYROXD1, QKI, RAB11A, RAB11B, RAB1A, RAB27A, RAB3B, RAB3GAP1, RAB3GAP2, RAB5B, RAB7A, RAB8A, RABGGTB, RAC1, RAD1, RAD21, RAD23A, RAD23B, RAD51, RAD52, RAF1, RALYL, RAN, RANBP2, RANBP9, RAP1GAP, RAPGEF4, RARA, RASA1, RBL2, RBM19, RBM34, RBM4, RBM48, RCC1, RDX, RELA, RFC4, RFC5, RFXANK, RIBC2, RIF1, RIOK2, RNF114, RNF115, RNGTT, RPA1, RPA2, RPL10, RPL10A, RPL11, RPL12, RPL13A, RPL15, RPL18, RPL18A, RPL19, RPL21, RPL23, RPL23A, RPL24, RPL26L1, RPL27, RPL3, RPL30, RPL31, RPL32, RPL35, RPL37, RPL37A, RPL39, RPL4, RPL5, RPL7, RPL8, RPL9, RPLP0, RPLP1, RPLP2, RPP30, RPP38, RPS11, RPS14, RPS15, RPS17, RPS18, RPS19, RPS2, RPS20, RPS21, RPS23, RPS24, RPS25, RPS26, RPS27A, RPS3, RPS3A, RPS4X, RPS5, RPS6, RPS6KA1, RPS6KA3, RPS6KB1, RPS7, RPS8, RRM1, RRP12, RRP9, RRS1, RTF1, RUNX1, RUNX2, RUVBL1, RUVBL2, RXRA, S100B, SALL1, SAP30, SAR1B, SARS1, SARS2, SAT1, SATB1, SEC23B, SEC24A, SEC24B, SEC61A1, SEH1L, SELENBP1, SEPTIN6, SEPTIN9, SERPINB9, SERPINE1, SET, SETDB1, SF3A2, SF3A3, SF3B1, SF3B3, SFPQ, SGK1, SGO1, SH2D2A, SH3BP5L, SH3KBP1, SHC1, SIAH1, SIN3A, SIRT1, SIRT7, SIX1, SKP1, SKP2, SLC25A5, SLC25A6, SLC8A3, SMAD2, SMAD3, SMAD4, SMAD9, SMARCA2, SMARCA4, SMARCA5, SMARCAD1, SMARCB1, SMARCC1, SMARCD1, SMARCD3, SMARCE1, SMC4, SMN1, SMURF2, SNAI1, SNCA, SNCAIP, SNRNP200, SNRPA1, SNRPB, SNRPD1, SNRPD3, SNRPF, SNW1, SNX1, SNX2, SOCS7, SOD1, SORD, SOS1, SOX10, SOX2, SPART, SPIB, SPTAN1, SPTBN1, SPTLC2, SRC, SRF, SRP72, SRR, SRRM2, SRSF1, SRSF2, SSR1, STAMBP, STAT1, STAT3, STAT4, STAT5B, STAU1, STK24, STK25, STK26, STK3, STK4, STMN1, STMN2, STRAP, STRN4, STT3B, STUB1, STXBP2, SUCLG2, SUFU, SUGT1, SUMO1, SUMO2, SUMO3, SUPT16H, SUPT5H, SVIL, SYAP1, SYK, SYNJ1, SYT1, SYVN1, TAB1, TAB2, TAF12, TAF13, TAF6, TARDBP, TARS1, TBK1, TBL3, TBP, TBXA2R, TCEA1, TCERG1, TCF3, TCF7L2, TCP1, TEC, TENT4A, TERF1, TERF2, TERF2IP, TFAP2A, TFG, TFIP11, TGFB1, TGFBR1, TGFBR3, TGOLN2, THBS1, THNSL2, THOC1, THOC3, THOC7, THY1, TICAM1, TLE4, TLN1, TLR2, TLX3, TMOD3, TNF, TNFRSF1A, TNIP1, TNNI2, TNPO1, TOB1, TOP1, TOP2A, TOPBP1, TOPORS, TP53, TP73, TPD52L1, TPM1, TPPP3, TPT1, TRADD, TRAF2, TRAF3, TRAF4, TRAF6, TRAM1, TRAPPC6B, TRAT1, TRIM25, TRIM27, TRIM28, TRIM33, TRIM55, TRIP12, TRIP13, TRIP6, TRPC4, TRRAP, TRUB1, TSC2, TSG101, TSHR, TSNAX, TSR1, TTC1, TTN, TUB, TUBA1A, TUBA1B, TUBA3C, TUBA4A, TUBB, TUBB2A, TUBB4A, TUFM, TWF1, TWF2, TXN, U2AF1, UBA1, UBA52, UBB, UBD, UBE2A, UBE2D1, UBE2D3, UBE2E1, UBE2G2, UBE2I, UBE2K, UBE2L3, UBE2L6, UBE2N, UBE2O, UBE2V1, UBE2V2, UBE3A, UBE4B, UBQLN4, UBR2, UMPS, UNC119, UNK, UPF1, UPF2, UQCRC2, UROD, USO1, USP14, USP21, USP28, USP5, USP7, UTP15, UTP18, UTP20, VAC14, VASP, VAV1, VBP1, VCAM1, VCL, VCP, VDAC1, VDAC3, VEGFA, VHL, VIM, VPS13A, VPS26A, VPS28, VPS35, VPS39, VTN, WAS, WASF1, WASF2, WASL, WDHD1, WDR12, WDR3, WDR36, WDR4, WDR46, WDR6, WDR89, WEE1, WRAP73, WRNIP1, WWTR1, XAB2, XPA, XPNPEP3, XPO5, XPO6, XRCC5, YBX1, YES1, YKT6, YWHAB, YWHAE, YWHAG, YWHAH, YWHAQ, YWHAZ, ZAP70, ZNF24, ZNF593, ZNF611, ZPR1

Column: 41540_2024_468_MOESM3_ESM.xlsx-Thr_subnetwork-ProteinB
Genes (1267): AARS1, AATF, ABCD3, ABCE1, ABCF3, ABI1, ABL1, ACACA, ACAT1, ACOX1, ACP1, ACSF3, ACSL4, ACSS2, ACTA1, ACTA2, ACTB, ACTC1, ACTL6A, ACTN2, ACTN4, ACTR2, ADAM9, ADD1, ADHFE1, ADK, ADSS2, AFDN, AGO2, AHCY, AHCYL1, AHSA1, AK2, AK3, AK6, AKAP9, AKT1, AKT2, AKTIP, ALB, ALDH7A1, ALOX12, ANKFY1, AP1G1, AP2A2, AP2B1, APBB1, APEX1, APP, APPBP2, APRT, AR, ARF1, ARF6, ARFGEF1, ARHGAP15, ARHGAP32, ARHGEF1, ARHGEF11, ARHGEF7, ARPC1A, ARPC2, ARPC3, ARRB1, ARRB2, ASF1A, ASL, ASS1, ATF2, ATG5, ATM, ATN1, ATP5F1B, ATP5PB, ATP6V0B, ATP6V0D1, ATP6V1B1, ATP6V1B2, ATP6V1C1, ATP6V1D, ATP6V1E1, ATRIP, ATRX, ATXN1, ATXN1L, AURKA, AXIN1, BAG1, BAG3, BAG6, BANF1, BARD1, BCAR1, BCKDK, BCL2, BCL2L11, BID, BIN3, BLNK, BLOC1S1, BMPR2, BOP1, BRAF, BRCA1, BRIX1, BTAF1, BTF3L4, BTG1, BTK, BTRC, BYSL, C1GALT1, C1QBP, CACNA1A, CALM3, CALR, CAMK2A, CAMK2D, CAMKK1, CAND1, CANX, CAPZB, CARM1, CARS1, CASP1, CASP3, CASP6, CASP7, CASP8, CAST, CAT, CAV1, CBL, CBLB, CBS, CBX1, CCAR1, CCN2, CCNA1, CCNA2, CCNB1, CCNC, CCND2, CCNE1, CCNH, CCNK, CCR5, CCT2, CCT3, CCT5, CCT6A, CD19, CD2BP2, CD3E, CD44, CD81, CDC16, CDC23, CDC25A, CDC37, CDC42, CDC45, CDC5L, CDC6, CDH5, CDK1, CDK12, CDK2, CDK3, CDK4, CDK5, CDK6, CDK7, CDK8, CDK9, CDKN1A, CDKN2A, CEBPB, CFL1, CHAF1A, CHCHD4, CHD3, CHD4, CHEK1, CHEK2, CHMP4B, CHORDC1, CHUK, CIAO1, CIB1, CIITA, CKB, CKS1B, CKS2, CLASP2, CLK2, CLN3, CLTB, CLTC, CNBP, CNDP2, CNOT8, COG6, COPB1, COPB2, COPG2, COPS3, COPS4, COPS6, CORO1C, CPLX1, CPSF3, CREBBP, CREM, CRK, CRNKL1, CRYAB, CSK, CSNK1E, CSNK1G2, CSNK2A1, CSNK2A2, CSNK2B, CTDP1, CTH, CTNNA1, CTNNB1, CTNND2, CTPS1, CTSB, CUL1, CUL2, CUL4B, CUL5, CYTH1, DAB1, DBN1, DCAF13, DCN, DCP2, DCPS, DCTN2, DDA1, DDB1, DDX10, DDX18, DDX20, DDX24, DDX39B, DDX3Y, DDX5, DDX56, DEAF1, DHPS, DHX15, DIMT1, DKC1, DLG1, DLG4, DLST, DNAJA3, DNAJB11, DNM2, DNMT3B, DOHH, DPM1, DPP4, DPY30, DR1, DRG1, DSTN, DTNB, DTX2, DTX3, E2F1, EBNA1BP2, ECH1, ECPAS, ECT2, EEF1A1, EEF1D, EEF1G, EEF2, EFNB2, EGFR, EGR1, EIF1AX, EIF1B, EIF2AK2, EIF2B1, EIF2B2, EIF2S1, EIF3A, EIF3B, EIF3CL, EIF3F, EIF3G, EIF3I, EIF3L, EIF4A1, EIF4A2, EIF4E, EIF4G1, EIF5, EIF5A, EIF6, ELANE, ELF1, ELF3, ELN, ELOC, ENO1, ENO3, EP300, EPB41L1, EPHA2, EPS15, ERBB3, ERCC2, ERCC4, ERO1B, ESR1, ESR2, ETS1, ETV1, EXOC2, EXOC3, EXOC6, EXOSC3, EXOSC4, EXOSC5, EXOSC6, EYA2, EZH2, EZR, F2R, F8, FAF1, FAF2, FANCM, FBL, FBLN2, FBXL20, FBXO6, FBXW5, FBXW7, FBXW8, FECH, FEM1B, FER, FERRY3, FEZ1, FIBP, FKBP1A, FLNA, FLNB, FN1, FOS, FOXA2, FUBP1, FUS, FYCO1, FYN, G3BP1, GAB3, GABARAP, GABARAPL2, GAPDH, GART, GATA1, GATA2, GCH1, GCN1, GDI2, GEMIN4, GFPT2, GH1, GINS3, GIPC1, GIT1, GLRX3, GLUL, GNAI2, GNAS, GNL2, GNL3, GPD1, GRAP, GRB2, GRIK2, GRIN1, GRIN2D, GRK5, GRM5, GRN, GRWD1, GSK3A, GSK3B, GSKIP, GSN, GTF2B, GTF2E2, GTF2F2, GTF3C1, GTPBP4, GYS1, H1-3, H2AC12, H2AC7, H2AX, H2BC13, H2BC21, H3C1, H4C13, HAT1, HBS1L, HCFC1, HDAC1, HDAC2, HDAC3, HDAC4, HDAC5, HDAC6, HDGF, HDLBP, HGS, HIP1, HIPK3, HMGA2, HMGB2, HMOX2, HNF1A, HNF4A, HNRNPA1, HNRNPU, HNRNPUL1, HNRNPUL2, HOMER2, HOXA9, HRAS, HSP90AA1, HSP90AB1, HSP90B1, HSPA1A, HSPA1L, HSPA4, HSPA4L, HSPA5, HSPA8, HSPB1, HSPD1, HSPH1, HTT, HYOU1, ID3, IDE, IFI16, IFIT2, IGF1R, IGFBP3, IGSF21, IKBKB, IKBKE, IKBKG, IKZF1, IL2RB, IL7R, ILK, IMMT, IMP3, IMP4, IMPDH1, ING1, INSIG2, INSR, IPO5, IQGAP1, IRAK3, IRF7, IRS1, ISCA1, ISCU, IST1, ITGA4, ITGA6, ITGB1, ITGB3, ITGB4, ITGB7, ITK, JAK1, JUN, JUND, KARS1, KAT2A, KAT2B, KAT5, KATNA1, KBTBD7, KDM1A, KDR, KHDRBS1, KIF3B, KIT, KPNA1, KPNA2, KPNA6, KPNB1, KRAS, KRR1, KRT15, KRT17, KRT18, KRT85, KRTAP4-7, KXD1, KYNU, L3MBTL2, LAGE3, LATS2, LCK, LGALS3BP, LGALS9, LIG4, LIMS1, LMAN1, LONP1, LONRF3, LRIF1, LSM1, LSM2, LSM3, LSM4, LYL1, LYN, MAD2L1, MAD2L2, MAGOH, MAK16, MAP1B, MAP1LC3A, MAP2K1, MAP2K2, MAP2K6, MAP3K14, MAP3K2, MAP3K5, MAP3K7, MAPK1, MAPK10, MAPK11, MAPK12, MAPK13, MAPK14, MAPK3, MAPK8, MAPK9, MAPKAPK2, MAPRE1, MARK4, MAT1A, MAX, MCCC1, MCFD2, MCM3, MCM4, MCM5, MCM7, MDC1, MDFI, MDH2, MDM2, ME1, MED20, MED28, MEP1A, METAP2, METTL1, MGMT, MICAL2, MKNK1, MLH1, MME, MMP1, MMP3, MMS19, MNAT1, MNDA, MOB4, MON2, MPI, MPST, MRPL12, MRPL13, MRPL15, MRPL2, MRPL3, MRPL58, MRPS12, MRPS2, MRPS27, MSH2, MSH3, MSN, MTHFD1, MTNR1B, MUS81, MYBBP1A, MYC, MYCN, MYH10, MYH9, MYO1D, MYO1E, MYO5A, MYOD1, NAA20, NAGS, NAP1L1, NAPA, NAT10, NBN, NCAM1, NCBP1, NCBP2, NCK2, NCKIPSD, NCOA1, NCOA3, NCOR2, NDRG1, NDRG3, NDUFS1, NDUFS7, NDUFS8, NDUFV1, NDUFV2, NEDD4, NEDD4L, NEDD8, NETO1, NFKB1, NFKB2, NFKBIE, NHERF2, NIPSNAP2, NLK, NMD3, NME2, NMI, NOC4L, NOD2, NOL10, NOL6, NOLC1, NOP56, NOS2, NOTCH1, NOTCH2, NPM1, NR3C1, NR4A1, NR5A2, NRIP1, NSD3, NSFL1C, NSUN2, NTRK1, NTRK3, NTSR1, NUB1, NUDT6, NUMB, NUP54, NUP88, NUP93, NXF2, OAT, OGFOD1, OLA1, OPA1, OPCML, OSGEP, OXCT1, P4HB, PA2G4, PABPC1, PAK1, PAK2, PAK3, PAN2, PARP1, PARP2, PAX6, PAXIP1, PBK, PC, PCBD1, PCBP2, PCDHA6, PCGF3, PCID2, PCK1, PCNA, PCSK9, PDCD11, PDCD6, PDCD6IP, PDGFRA, PDHA1, PDHB, PDIA4, PDK2, PDPK1, PEBP1, PECAM1, PEPD, PEX14, PEX5, PFDN5, PGD, PGM3, PHB1, PHGDH, PHLDA3, PHYHIP, PIK3AP1, PIK3R1, PIK3R2, PIKFYVE, PIN1, PIN4, PINX1, PLAUR, PLCG1, PLG, PLK1, PLK3, PLS3, PLSCR1, PML, PNPO, POLA1, POLD1, POLE, POLE2, POLR1A, POLR1B, POLR1C, POLR1H, POLR2A, POLR2C, POLR2D, POLR2E, POLR2F, POLR2H, POLR2I, POLR3A, POLR3B, POLR3H, POMP, POP1, POT1, POU2F1, PPA1, PPARA, PPARD, PPIF, PPM1A, PPM1G, PPP1CA, PPP1CC, PPP1R12A, PPP1R7, PPP2CA, PPP2CB, PPP2R1A, PPP2R1B, PPP2R5C, PPP2R5D, PPP4C, PRDX6, PRKACA, PRKAG2, PRKAR1B, PRKAR2A, PRKCA, PRKCB, PRKCD, PRKCSH, PRKCZ, PRKD2, PRKG1, PRMT1, PRMT5, PRP4K, PRPF19, PRPF3, PRPF31, PRPF40B, PSAT1, PSEN1, PSMA1, PSMA2, PSMA4, PSMA6, PSMA7, PSMB2, PSMB4, PSMC1, PSMC2, PSMC3, PSMC4, PSMC5, PSMC6, PSMD10, PSMD11, PSMD13, PSMD14, PSMD3, PSMD4, PSMD7, PSMD8, PSMD9, PTGES3, PTK2, PTK2B, PTMA, PTPA, PTPN11, PTPN6, PTPRG, PTPRS, PXN, PYGL, PYGM, PYROXD1, QKI, RAB11A, RAB11B, RAB1A, RAB27A, RAB3B, RAB3GAP2, RAB5B, RAB7A, RAB8A, RABGGTB, RAC1, RAD1, RAD21, RAD23A, RAD23B, RAD51, RAD52, RAF1, RALYL, RAN, RANBP2, RANBP9, RAP1B, RAP1GAP, RAPGEF4, RARA, RASA1, RBL2, RBM19, RBM34, RBM4, RBM48, RCC1, RDX, RELA, RFC4, RFC5, RFXANK, RIBC2, RIF1, RIOK2, RNF114, RNF115, RNGTT, RPA1, RPA2, RPF1, RPL10, RPL10A, RPL11, RPL12, RPL13A, RPL15, RPL18, RPL18A, RPL19, RPL21, RPL23, RPL23A, RPL24, RPL26L1, RPL27, RPL3, RPL30, RPL31, RPL32, RPL35, RPL37, RPL37A, RPL39, RPL4, RPL5, RPL7, RPL8, RPL9, RPLP0, RPLP1, RPLP2, RPP30, RPP38, RPS11, RPS14, RPS15, RPS17, RPS19, RPS2, RPS20, RPS21, RPS23, RPS24, RPS25, RPS26, RPS27A, RPS3, RPS3A, RPS4X, RPS5, RPS6, RPS6KA1, RPS6KA3, RPS6KB1, RPS7, RPS8, RRM1, RRP12, RRP9, RRS1, RTF1, RTF2, RUNX1, RUNX2, RUVBL1, RUVBL2, RXRA, S100A16, S100B, SALL1, SAP30, SAR1B, SARM1, SARS1, SARS2, SAT1, SEC23B, SEC24A, SEC24B, SEC61A1, SEH1L, SEPTIN9, SERPINB9, SERPINE1, SET, SETDB1, SF3A2, SF3A3, SF3B1, SF3B3, SFPQ, SGK1, SGO1, SH2D2A, SH3BP5L, SH3KBP1, SHC1, SHTN1, SIAH1, SIN3A, SIRT1, SIRT7, SIX1, SKP1, SKP2, SLC25A5, SLC25A6, SLC8A3, SMAD2, SMAD3, SMAD4, SMAD9, SMARCA2, SMARCA4, SMARCA5, SMARCAD1, SMARCB1, SMARCC1, SMARCD1, SMARCD3, SMARCE1, SMC4, SMN1, SMURF2, SNAI1, SNAPIN, SNCA, SNRNP200, SNRPA1, SNRPB, SNRPD1, SNRPD3, SNRPF, SNTA1, SNW1, SNX1, SNX2, SOCS7, SOD1, SORD, SOS1, SOX10, SOX2, SPART, SPN, SPTAN1, SPTBN1, SPTLC2, SRC, SRF, SRP72, SRR, SRRM1, SRRM2, SRSF1, SRSF2, SSR1, ST14, STAC3, STAMBP, STAT1, STAT3, STAT5B, STAU1, STK24, STK25, STK26, STK3, STK4, STMN1, STMN2, STRAP, STRN4, STT3B, STUB1, STXBP2, SUCLG2, SUGT1, SUMO1, SUMO2, SUMO3, SUPT16H, SUPT5H, SVIL, SYAP1, SYK, SYNJ1, SYT1, SYVN1, TAB1, TAB2, TAF11, TAF12, TAF13, TAF6, TARDBP, TBK1, TBL3, TBP, TBXA2R, TCEA1, TCEANC, TCERG1, TCF3, TCF7L2, TCP1, TEC, TENT4A, TERF1, TERF2, TERF2IP, TFAP2A, TFG, TFIP11, TGFB1, TGFBR1, TGFBR3, TGOLN2, THBS1, THNSL2, THOC1, THOC3, THOC7, TICAM1, TLE4, TLN1, TLR2, TLX3, TMOD3, TNF, TNFRSF1A, TNFSF11, TNIP1, TNPO1, TOB1, TOP1, TOP2A, TOPBP1, TOPORS, TP53, TP73, TPD52L1, TPM1, TPPP3, TPT1, TRADD, TRAF2, TRAF3, TRAF4, TRAF6, TRAM1, TRAPPC6B, TRAT1, TRIM25, TRIM27, TRIM28, TRIM33, TRIM41, TRIM55, TRIP12, TRIP13, TRIP6, TRPC4, TRRAP, TRUB1, TSC2, TSG101, TSHR, TSNAX, TSR1, TTC1, TTN, TUB, TUBA1A, TUBA1B, TUBA3C, TUBA4A, TUBB, TUBB2A, TUBB4A, TUFM, TWF1, TWF2, TXN, U2AF1, UBA1, UBA52, UBB, UBD, UBE2A, UBE2D1, UBE2D3, UBE2E1, UBE2G2, UBE2H, UBE2I, UBE2L3, UBE2L6, UBE2N, UBE2O, UBE2V1, UBE2V2, UBE3A, UBE4B, UBQLN4, UBR2, UFL1, UMPS, UNC119, UNK, UPF1, UPF2, UQCRC2, UROD, USO1, USP14, USP21, USP28, USP5, USP7, UTP15, UTP18, UTP20, VAC14, VASP, VAV1, VBP1, VCAM1, VCL, VCP, VDAC1, VDAC3, VEGFA, VHL, VIM, VPS13A, VPS26A, VPS28, VPS35, VPS39, VPS4B, VTN, WAS, WASF1, WASF2, WASL, WDHD1, WDR12, WDR3, WDR36, WDR4, WDR46, WDR6, WDR89, WEE1, WRAP73, WT1, WWTR1, XAB2, XPA, XPNPEP3, XPO1, XPO5, XPO6, XRCC5, YBX1, YES1, YKT6, YWHAB, YWHAE, YWHAG, YWHAH, YWHAQ, YWHAZ, ZAP70, ZNF184, ZNF24, ZNF451, ZNF593, ZNF611, ZNF689, ZPR1

Column: 41540_2024_468_MOESM4_ESM.xlsx-Thr-output_rmUndirectedEdges-ProteinA
Genes (86): ABL1, AKT1, AKT2, ATM, AURKA, BCKDK, BCR, BTK, CAMK2A, CAMK2D, CDK1, CDK2, CDK3, CDK4, CDK5, CDK6, CDK7, CDK8, CDK9, CHEK1, CHEK2, CHUK, CSK, CSNK1E, CSNK2A1, CSNK2A2, EGFR, EIF2AK2, F2R, FYN, GRK5, GSK3A, GSK3B, IGF1R, IKBKB, IKBKE, INSR, ITK, JAK1, LATS2, LCK, LYN, MAP2K6, MAP3K14, MAP3K5, MAP3K7, MAPK1, MAPK10, MAPK14, MAPK3, MAPK8, MAPK9, MAPKAPK2, MKNK1, NLK, NTRK1, PAK1, PAK2, PDGFRA, PDK1, PDK2, PDPK1, PLK1, PLK3, PRKACA, PRKCA, PRKCB, PRKCD, PRKCZ, PRKD2, PRKG1, PRP4K, PTK2, PTK2B, RAF1, RPS6KA1, RPS6KA3, RPS6KB1, SGK1, SRC, SYK, TBK1, TGFBR1, WEE1, YES1, ZAP70

Column: 41540_2024_468_MOESM4_ESM.xlsx-Thr-output_rmUndirectedEdges-ProteinB
Genes (392): AATF, ABI1, ABL1, ADD1, AFDN, AGO2, AKAP9, AKT1, AKT2, AP2B1, APBB1, APC, APOE, APP, AR, ARFGEF1, ARRB1, ARRB2, ATF2, ATM, ATN1, ATRIP, ATXN1, AURKA, AXIN1, BAG3, BAG6, BARD1, BCAR1, BCL2, BCL2L11, BCR, BLNK, BMI1, BRCA1, BTG1, BTK, CAMKK1, CANX, CASP3, CASP7, CASP8, CAT, CAV1, CBL, CBX1, CCNA2, CCNB1, CCND2, CCNE1, CCNH, CCT2, CD19, CD3E, CD44, CDC16, CDC23, CDC25A, CDC37, CDC42, CDC6, CDH5, CDK1, CDK2, CDK4, CDK9, CDKN1A, CDKN2A, CEBPB, CFL1, CHD4, CHEK1, CHEK2, CHUK, CIITA, CLASP2, CLTC, COPS6, CORO1C, CREB1, CREBBP, CREM, CRYAB, CSK, CSNK2B, CTDP1, CTNNA1, CTNNB1, CTPS1, CUL5, DDX5, DLG1, DLG4, DNM1, DNM2, DPP4, DTNB, E2F1, ECT2, EEF1A1, EEF1D, EEF2, EGFR, EIF2AK2, EIF2S1, EIF4E, EIF4G1, EIF5, EIF6, ELANE, ELK1, EP300, EPHA2, ESR1, ETS1, ETV1, ETV6, EZH2, EZR, FAF1, FBXW7, FLNA, FOS, FOXA2, FUBP1, FUS, FYN, G3BP1, GAPDH, GATA2, GIT1, GNAI2, GRIN1, GSK3A, GSK3B, GSN, GYS1, HDAC1, HDAC2, HDAC3, HDAC4, HDAC5, HDAC6, HNF4A, HNRNPA1, HRAS, HSP90AA1, HSP90AB1, HSPB1, HTT, ID3, IFI16, IFNAR1, IGFBP3, IKBKB, IKBKG, IKZF1, IL2RB, ILK, ING1, INSR, IQGAP1, IRF7, IRS1, ITGA4, ITGB1, ITGB3, ITGB4, ITGB7, ITK, JUN, JUND, KAT5, KDR, KIT, KRT18, LATS2, LCK, LYL1, LYN, MAP1LC3A, MAP2K6, MAP3K5, MAPK1, MAPK14, MAPK3, MAPK8, MAPK9, MAPKAPK2, MAX, MBP, MCM3, MCM4, MCM7, MDC1, MDM2, MED28, METTL1, MKNK1, MME, MMP1, MMP14, MSN, MYBBP1A, MYC, MYCN, MYH10, MYH9, NBN, NCBP1, NCKIPSD, NCOA1, NCOA3, NCOR2, NDRG1, NEDD4L, NFKB1, NFKB2, NME2, NOLC1, NOS2, NPM1, NR3C1, NR4A1, NR5A2, NSFL1C, PA2G4, PAK1, PARP1, PAX3, PBK, PCNA, PDCD6IP, PDHA1, PDK1, PDPK1, PECAM1, PEX5, PHB1, PIK3AP1, PIK3R1, PIKFYVE, PIN1, PIN4, PINX1, PLCG1, PLG, PLK1, PLSCR1, PML, POLR2A, PPARA, PPP1CA, PPP1R12A, PPP2CA, PPP2R5C, PPP2R5D, PRDX6, PRKCD, PRKCZ, PRKD2, PRKG1, PRPF3, PSEN1, PSMA7, PSMC5, PTGES3, PTK2, PTK2B, PTPN11, PTPN6, PXN, RAB11A, RAB5B, RAC1, RAD1, RAD51, RAD52, RAF1, RAN, RANBP2, RAP1B, RAP1GAP, RARA, RBL2, RCC1, RELA, RIF1, RPA2, RPL11, RPL12, RPS19, RPS3, RPS6, RPS6KA1, RPS6KA3, RPS6KB1, RUNX1, RUNX2, SAT1, SET, SETDB1, SF3B1, SFPQ, SGK1, SH2D2A, SHC1, SIAH1, SIRT1, SKP2, SMAD2, SMAD3, SMAD4, SMAD9, SNAI1, SNAPIN, SNCA, SNCAIP, SNX1, SOS1, SPN, SPTAN1, SPTBN1, SRC, SRF, SRRM2, SRSF1, SSR1, STAT1, STAT3, STAT5B, STK3, STK4, STMN1, STRAP, SUFU, SUGT1, SUPT5H, SYK, TARDBP, TBXA2R, TCF3, TCF7L2, TERF1, TERF2, TERF2IP, TFAP2A, TFG, TGFBR3, TLN1, TNFRSF1A, TOB1, TOP1, TOP2A, TOPBP1, TOPORS, TP53, TP73, TRAF2, TRAF4, TRIM28, TRIP6, TSC2, TSR1, TTN, TUBB, TXN, UBE2A, UBE2I, UBE2O, USP14, USP28, VASP, VAV1, VCP, VHL, VIM, VTN, WAS, WASF1, WASF2, WEE1, WT1, XPA, YBX1, YES1, YWHAB, YWHAE, YWHAG, YWHAQ, YWHAZ, ZAP70

Column: 41540_2024_468_MOESM5_ESM.xlsx-Thr-output_rmUndirectedEdges-ProteinA
Genes (52): ABL1, AKT1, AKT2, ATM, AURKA, CDK1, CDK2, CDK5, CDK7, CHEK1, CHEK2, CSK, CSNK1E, CSNK2A1, EGFR, EIF2AK2, FYN, IGF1R, JAK1, LCK, LYN, MAP2K6, MAP3K14, MAP3K5, MAP3K7, MAPK1, MAPK14, MAPK3, MAPK8, MAPKAPK2, PAK1, PAK2, PDGFRA, PDPK1, PLK1, PLK3, PRKACA, PRKCA, PRKCB, PRKCD, PRKCZ, PRKG1, PTK2B, RPS6KA1, RPS6KA3, RPS6KB1, SGK1, SRC, SYK, TBK1, WEE1, YES1

Column: 41540_2024_468_MOESM5_ESM.xlsx-Thr-output_rmUndirectedEdges-ProteinB
Genes (65): ABL1, AKT1, AKT2, ATM, AURKA, BCR, BTK, CAMKK1, CDK1, CDK2, CDK4, CDK9, CHEK1, CHEK2, CHUK, CSK, EGFR, EIF2AK2, EPHA2, FYN, GSK3A, GSK3B, IKBKB, ILK, INSR, ITK, KDR, KIT, LATS2, LCK, LYN, MAP2K6, MAP3K5, MAPK1, MAPK14, MAPK3, MAPK8, MAPK9, MAPKAPK2, MKNK1, PAK1, PBK, PDK1, PDPK1, PLK1, PRKCD, PRKCZ, PRKD2, PRKG1, PTK2, PTK2B, RAF1, RPS6KA1, RPS6KA3, RPS6KB1, SGK1, SRC, STK3, STK4, SYK, TRIM28, TTN, WEE1, YES1, ZAP70

Column: 41540_2024_468_MOESM6_ESM.xlsx-molecules-Gene_name
Genes (32): ARRB1, ARRB2, F2, F2R, F2RL2, F2RL3, GNA11, GNA12, GNA13, GNA14, GNA15, GNAQ, GNB1, GNB2, GNB3, GNB4, GNB5, GNG10, GNG11, GNG12, GNG13, GNG2, GNG3, GNG4, GNG5, GNG7, GNG8, GNGT1, GNGT2, MAPK1, MAPK3, SRC
